Paper: PMC11202466
Gene lists read by software from the paper's tables and supplementary files (Rummagene). Names were converted to human gene symbols, whatever the organism studied; row order is not kept.

Column: cimb-46-00369.nxml-Table_2-Gene
Genes (12): MT-ATP6, MT-ATP8, MT-CO1, MT-CO2, MT-CO3, MT-ND1, MT-ND2, MT-ND3, MT-ND4, MT-ND4L, MT-ND5, MT-ND6
